Paper: PMC7205996
Gene lists read by software from the paper's tables and supplementary files (Rummagene). Names were converted to human gene symbols, whatever the organism studied; row order is not kept.

Column: 41418_2019_361_MOESM3_ESM.docx-6-Gene_name
Caption: accuracy for metastatic CRC (mCRC), and the optimal cutoff was 0.3004 μg/ml (Supplementary Fig. **S1**)  Supplementary tables
Genes (26): ARHGEF7 CD209 CDH1 DRG1 E2F1 ETS1 FOXP3 GAPDH HNF1A HNF1B ITGB1 LEF1 MET MMP2 MMP7 MMP9 NFIC NR2F1 PAX5 PSMD1 PTEN SMAD7 SP1 SRY TCF4 VEGFA
